Paper: PMC11705640
Source: Rummagene, which extracts columns of genes from supplementary tables. Genes are given as human symbols even where the study used another organism, and not in the table's order.

Column: ijbsv21p0802s1.pdf-1-B5
Genes (14): C4A ENPP3 C2 NDUFA6 C7 NDUFA2 C6 C9 C12orf57 NDUFA5 CD80 C5 NDUFB4 C3

Column: ijbsv21p0802s1.pdf-4-F6
Genes (13): PRB3 BAG6 CLIC1 MSH5 F10 F7 F12 WHR1 GPANK1 F11 F9 C6orf47 F8

Column: ijbsv21p0802s1.pdf-15-Unnamed_0
Genes (11): MKNK2 CYP2S1 NOX1 MICAL1 IL2RG TFEC CDS1 OAS1 TINAGL1 CHI3L1 MTMR11

Column: ijbsv21p0802s1.pdf-16-ANXA1
Genes (9): ST6GALNAC1 ST8SIA2 FBLIM1 AREG KCNH4 PHGR1 SLPI PI3 ERCC2
